Gene lists read by software from the paper's tables and supplementary files (Rummagene). Names were converted to human gene symbols, whatever the organism studied; row order is not kept.

Genes (686): KIFC3, MMP2, CARMIL3, RASIP1, METTL24, CLDN6, OTOG, ARMH2, KDM5D, MYH15, SEMA4G, ANKRD20A1, IGLL5, FGF7, GPRC5A, IQCH, CXCL5, CHRNB2, SHC2, S1PR3, SPON2, EFHD1, AHSP, PRRT1, CCDC89, VN1R1, C16orf96, PCDHGA12, HLA-DQB2, PROK2, CRIP3, PPP1R3C, CLDN23, SLC4A1, PGA5, MMP10, INHBA, GFPT2, SEZ6L, COL5A3, B3GALT2, PDE3A, LTK, CUX2, H2BC9, RAMP3, C19orf33, GP5, LPAR4, TMEM204, SOBP, FBN2, RAPGEF3, RIBC2, ZBTB9, TMEM61, IGSF3, CA6, BFSP1, WNT4, NCOR2, SHROOM3, RGS9, TOMM20L, CDH4, CD248, RGS6, DUOXA1, SYCE1, RPS4Y2, FUCA1, IGSF9, SHISA7, PPARG, REEP1, CSDC2, NLRP4, FSBP, TNNC2, DUSP1, SEC14L5, USP44, DRC11, PRSS37, PDE9A, SPARC, FOXD4, ACSM5, ZNF214, MT3, ZNF667, PPBP, DNER, SLC1A2, DMTN, RIBC1, ENKUR, F3, CIMAP3, TENM1, COL2A1, SIGLEC14, ZNF334, SLAMF9, ASXL3, IL36G, FAM86B2, GPR75, TMEM132E, RIPK4, TUBB2B, RHOXF1, TMEM52B, CREB3L1, PNMA3, PDE2A, NEU4, TNFRSF17, STMN2, TRPC3, FBLN5, NT5C1B-RDH14, LCT, LDHD, PODN, CELF4, MAPK15, TRPA1, NID2, ERVH48-1, LGALS2, TRIM61, DKKL1, AOC1, CDC42EP1, RBP4, TCAP, DSP, WIPF3, GMPR, BRSK2, SHISA2, GRAPL, GPC4, CSF3, C7orf57, IDI2, KLK14, THSD7B, CPA6, SCD, DRAXIN, C3, TMEM176B, SLPI, CLU, CRISPLD1, TRPM4, KRT86, RAD54B, CATSPERB, TNR, C22orf42, IFNG, ADAMTS8, GNG11, DAO, SDK2, GHSR, KCNQ2, NRCAM, MYL9, ANTXR1, MAJIN, GJC2, MYL4, TAT, PLXNB3, MDGA1, PCP4L1, DEFA4, H2AC8, ITGB3, NUAK1, CDRT15, CAND2, GPR179, MMRN1, H3C10, EPB42, CSMD1, CERS3, TINAGL1, TNIP3, TBC1D26, KLF15, TUSC3, ADAMTS3, ARHGEF16, LGALS9B, ID2, LIX1, HYAL1, ITGA8, PHLDA3, SPATA25, INSL3, HTRA3, NOG, POTEC, SLC38A11, VWA1, IL23R, MTSS2, HKDC1, PROS1, PTPRR, NDNF, BIRC7, PAPSS2, IMPG1, LOC102724183, ERCC6L, NEFL, SAXO2, SLC8A2, F2RL2, OR1J4, BHLHA15, DDX3Y, TREML1, OSR2, PSD3, CORIN, MEIS1, SCN1B, GARIN4, TPD52L1, NRGN, TBX3, PSMB11, REG4, ATP8A2, HTRA1, PDE7B, RNF182, INSM2, GRIN2A, CPA5, HSPA6, TXNRD3, CCL3, ACOD1, TUBB8, ALPK2, FAM171A1, RAB3C, MYO10, CTSG, TCEAL5, MYEOV, TMEM40, ERAP2, SERPINE1, PARD3B, MEIS2, FGFR3, CCDC187, EZHIP, MINAR1, TMEM59L, IGFBP3, VSTM2B, RADIL, KIF7, CARD10, NEUROG3, PRSS23, CA4, GXYLT2, SLC39A5, PTPRB, DUSP15, TFPI2, GYPB, SPRY4, SLC44A5, MLPH, LILRB4, KIF16B, BTNL3, PSMA8, PDE1C, IL12A, TCL1B, PLVAP, CD9, GRB14, SCAND3, ASPDH, FAM149A, ANGPTL4, DNAI2, LRRC66, COL23A1, SMIM10L2B, FHOD3, CAVIN2, PTX4, ZFP57, PAGE2B, CRB3, SLC25A47, SHISAL1, MGAM, CABP5, CLEC1B, GLIS1, GP9, ALK, OR51B5, REP15, SPIC, PLEKHB1, INSC, EPPK1, APOBEC3H, OGN, AFAP1L2, LAMB2, TMEM272, SYN1, UTF1, S100B, SLC10A5, SLIT2, MMP1, NMNAT2, PTPRK, BGN, HPX, MCM10, SLC4A10, DISP3, ARHGAP42, LRRIQ3, CACNA1G, RAI14, IFIT1B, TEX101, FCRLB, SLC6A13, CCL19, MYO18B, DIO1, SLITRK4, LUM, BEND2, HMCN1, OR1J2, PDGFB, GPRC5C, HSPA12B, RRH, PDZK1IP1, CCDC181, HEPHL1, C1orf116, UGT2A3, OR2W3, CALML6, SLC35G5, RETREG1, C8orf89, TTC24, WT1, HOXA11, C22orf15, PLEK2, GPR31, KLHL23, FST, GABRR2, CYP2J2, PRRG1, HTR3A, PITX1, ALPL, PLOD2, SH2D5, LRIT2, MKRN2OS, SH3RF2, DDO, PLD5, HSD11B1, ZNF391, TMEM72, TSPAN11, FAM111B, RBMS3, LINGO2, SRRM3, FAM81B, ENAM, PADI1, HBG2, ZNF365, TEAD2, HLA-DQA2, PLAAT1, TACR2, KLHL13, CTTN, BTBD18, UTS2, EYA4, KSR2, MAFA, MYOM2, SCN5A, NBPF6, C12orf42, AKR1C1, DACT3, H2BC14, TUB, PHYHIP, LIFR, SHISA3, ROBO1, CDH6, PLTP, NOTUM, C20orf203, CIMAP1A, UGT2B17, SCN3A, TEKT3, H4C4, HPSE, TGFBR3L, NTSR1, ADD2, NPAS2, GOLM1, LY6G6F, FZD8, HSF5, SPOCD1, PROX1, ASAP2, PSAT1, ST18, PRICKLE2, PENK, GJA3, TUBB1, IRAG1, KRT14, GPR25, CHRNA2, CXCL9, KCTD14, CEL, SPMIP3, BRSK1, GJB6, SGK2, DOK5, PCDH1, DPYSL3, EDA2R, STEAP4, PGA4, SCARA5, CLEC3B, ISL2, GRIP2, DMRT2, PGA3, DDIT4L, IL1RN, CTAG2, CRB2, SLC16A2, NGFR, IRS1, FN1, RORB, LEF1, PDGFRB, AJAP1, CFAP99, CYP2B6, NOTCH3, ZMAT4, BNC2, PRH2, PRDM5, HBM, FOS, BCAR1, DGKK, HS3ST2, KCNE5, CABP1, PRKCG, LGSN, FBLN2, SCGB3A1, PLA2G4C, NSG2, CCL7, SPX, SLC25A41, SUGCT, SEMG2, ANO2, FLT1, PNMA6A, RBM46, ALAS2, RBPMS2, A4GALT, GCK, SLC22A31, TSKS, H1-0, MDGA2, SLC26A7, DENND2B, RTN4RL2, GZMH, DPF3, BARX1, LRFN2, COL4A2, SERPINB7, RYR2, EPO, CA1, C20orf202, ARHGEF4, TRIM9, CST6, TAS2R38, DIPK1C, CENPK, FAM163A, SNX7, SLC6A8, OR13A1, OLR1, SLC1A7, KRT23, HBA1, DEMA1, GJA4, DNAH6, LPL, CMTM5, LEKR1, ANKRD35, VTN, KLHL34, TMEM221, ADAD2, TRIM10, SNTG2, ERBB3, NCCRP1, PPL, CLIC6, PDLIM4, CES1, CDR2L, CA12, MT1G, GYPE, RHBDF1, PTGS2, EGF, ADRB3, FRRS1, H4C6, SGCG, LRRN3, GRB7, KLKB1, PCLO, CYP1A1, DHRS2, C1QTNF1, GIPC2, MMP7, MGAM2, GPM6A, TMIE, SKA3, TM4SF5, CXCL13, OR3A2, PXDN, MT1H, DNAH11, NIPAL4, ITGA2B, PROC, ROR2, ZNF683, BNIP5, PTGFR, NPIPB7, PTPRG, SYCP2, C9orf153, ERICH3, CHSY3, NUPR2, SDC2, ACKR3, CHRNA9, TEAD3, STC2, DOK7, SHOX2, EVPL, FSTL1, SLC25A2, MFSD6L, EPDR1, KLHL4, KIAA1549, DUOXA2, CACHD1, ZNF415, RHO, LRRN2, RSPO4, ZNF239, CR2, CLDN5, SLC7A3, PF4, TUSC1, TMEM176A, LGALS4, GLDC, ASIC1, SFRP5, SMC1B, CAPN5, LRTM3, S100A2, FOXQ1, MCF2L, CYP2A7, ABO, SUSD2, KRT81, VWA3A, PRB3, ABCG4, ZP1, COL26A1, RCAN2, NECTIN4, EFNA1, SGCD, RFPL3, CXXC4, CRYAB, OLIG2, CCDC163, ABLIM3, P2RY12, SYBU, MMP28, SLC35F3, DBNDD1, WNT8B, FAM90A26, FOXD4L5, CLEC2L, PTGDS
Column: 12979_2024_426_MOESM2_ESM.xlsx-ST2A-Unnamed_7

Genes (681): MMP1, BPI, RADIL, LRRIQ3, PLEK2, SPOCD1, FAM149A, DGKK, EPPK1, ID2, PSMA8, HSD11B1, SRRM3, FAM163A, PLEKHB1, CLEC2L, RASIP1, CLEC3B, INSL3, WNT8B, NUAK1, RETREG1, SPRY4, CSF3, LRRC66, CTAG2, CCL7, SLIT2, SPARC, BRSK2, SIGLEC14, SCAND3, RHOXF1, CDRT15, VSTM2B, USP44, KLF15, SLC8A2, SLC7A3, SERPINE1, HMCN1, GMPR, SPX, CYP1A1, DKKL1, OR3A2, IGSF9, WIPF3, IL12A, SGK2, SH2D5, MCF2L, EVPL, NT5C1B-RDH14, PHYHIP, ASPDH, CSMD1, SCGB3A1, RSPO4, CACHD1, HTRA3, F3, NOTUM, IL23R, IMPG1, TAT, SLC1A7, F2RL2, ABCG4, FOS, DUOXA1, LGSN, RNF182, CRB2, ANO2, GOLM1, SLC25A2, TRIM10, GPR31, GPRC5C, HYAL1, PTPRG, RAI14, OR13A1, BEND2, CHSY3, TINAGL1, HTRA1, NGFR, FAM86B2, NECTIN4, ROBO1, SPIC, GNG11, VTN, RYR2, PLA2G4C, WT1, FAM111B, NLRP4, TCEAL5, SLC4A10, PPARG, RGS6, ARMH2, PDE2A, MYEOV, CR2, CCDC89, SOBP, MT3, BCAR1, SPATA25, CA1, RAMP3, PDGFRB, HOXA11, SERPINB7, CHRNB2, EPO, TRPM4, SLC6A13, DHRS2, ZNF391, CDR2L, KIAA1549, TMEM132E, DSP, CCDC187, DUOXA2, VWA3A, DMRT2, OMG, TEAD3, SLC1A2, SHISA2, FAM171A1, TMEM59L, CDC42EP1, DNAH11, RHBDF1, PRSS23, TSKS, C7orf57, STEAP4, EPB42, FLT1, ZMAT4, MYOM2, H4C6, TNFRSF17, FST, ROR2, DRC11, ACSM5, HKDC1, NMNAT2, BGN, CENPK, DISP3, ASIC1, DDO, HBM, C12orf42, MDGA1, LPAR4, MAJIN, AFAP1L2, KRT23, CCDC163, BNC2, SLC25A41, LRRN3, PSMB11, ASXL3, HBA1, SDK2, CTSG, ASAP2, GPR25, LRTM3, KIFC3, SEPTIN5, NPAS2, MYO10, CDH6, LGALS4, SPMIP3, TTC24, PROX1, CSDC2, SLC35G5, TRPA1, PRRG1, MTSS2, TMEM176B, TEX101, TRIM9, GCK, MGAM, CABP1, SLC38A11, IL1RN, CRB3, CHRNA9, SLC10A5, SNTG2, PROC, OLIG2, MMP7, SEMA4G, PTGDS, SLC44A5, CELF4, GFPT2, A4GALT, FUCA1, ALK, CAVIN2, NOG, PSAT1, MYL9, EDA2R, PLTP, RAB3C, ZNF667, UGT2A3, PLOD2, TNNC2, PADI1, GZMH, SHC2, CREB3L1, COL23A1, CERS3, C9orf153, S1PR3, NTSR1, GPM6A, VWA1, CMTM5, FGFR3, SHROOM3, POTEC, SLC16A2, COL4A2, KIF7, CST6, PRKCG, BTBD18, SHOX2, LTK, TMEM221, TUBB1, MAFA, PTGFR, PNMA6F, RIPK4, LPL, TGFBR3L, CA4, C1QTNF1, COL2A1, DNAH6, GP5, TPD52L1, TM4SF5, KIF16B, PDE7B, PTPRR, DRAXIN, HEPHL1, MEIS2, RPS4Y2, MDGA2, MMP2, SLC39A5, ST18, ZNF214, ANTXR1, TNIP3, MCM10, C19orf33, SLAMF9, EGF, HTR3A, DACT3, SGCG, PRICKLE2, ZP1, MT1G, FSTL1, RBM46, MYH15, SYCE1, MMP28, PHLDA3, CABP5, CAPN5, TRPC3, GRB7, PRDM5, ARHGEF4, PPL, GRAPL, METTL24, RRH, ANGPTL4, BIRC7, DOK7, ADAMTS8, MEIS1, UTF1, UTS2, SCD, FBLN5, SKA3, OR2W3, KLKB1, SLC35F3, MGAM2, IQCH, PDE1C, CXXC4, CARMIL3, C3, CLDN5, ACKR3, SCN5A, ERCC6L, MYL4, LEKR1, AJAP1, TUSC3, GHSR, KRABD5, SLPI, CORIN, BNIP5, TAS2R38, EYA4, MMRN1, GJB6, NCCRP1, TFPI2, TCAP, MMP10, KCNQ2, FBLN2, INSC, IGSF3, RAPGEF3, P2RY12, FOXQ1, PAPSS2, MLPH, IDI2, NEFL, DPYSL3, SUGCT, RBPMS2, CXCL9, GLDC, FN1, ANKRD35, ADAMTS3, KCNE5, LIX1, RIBC1, ANKRD20A1, RGS9, TMEM72, PROK2, SFRP5, TXNRD3, PPP1R3C, UGT2B17, BTNL3, BRSK1, ZBTB9, LDHD, PDZK1IP1, ADD2, DEFA4, DPF3, CD9, FBN2, H2BC14, TNR, FAM81B, HS3ST2, CRYAB, TUBB2B, PRH2, DUSP15, CTTN, PF4, NUPR2, PENK, CCDC194, SLC6A8, SEC14L5, CIMAP3, DEMA1, IL36G, TMEM40, TACR2, EPDR1, TCL1B, RIBC2, CCDC181, SEZ6L, C22orf15, PTGS2, GJC2, MFSD6L, SGCD, LUM, TUSC1, NEU4, COL5A3, DDIT4L, IGLL5, TREML1, LCT, PLAAT1, C16orf96, GPRC5A, ARHGEF16, WNT4, PDLIM4, ISL2, TMEM52B, HBG2, AOC1, FSBP, GARIN4, PNMA3, PPBP, TRIM61, SNX7, APOBEC3H, CAND2, H2BC9, SHISAL1, PAGE2B, TEAD2, ARHGAP42, GRIP2, CA12, NID2, SCN3A, RBMS3, KRT81, TMEM176A, FZD8, CLDN23, CLEC1B, TMEM272, OSR2, C20orf202, LEF1, ACOD1, PODN, SYN1, LRRN2, AHSP, PRSS37, ZFP57, ADRB3, INSM2, SMIM10L2B, DNER, RCAN2, SLC25A47, KRT14, PGA4, LINGO2, C1orf116, ABLIM3, ALPK2, SUSD2, OR1J2, KLHL34, NEUROG3, FGF7, ERBB3, GJA4, KLHL4, TSPAN11, CCL19, SLC4A1, CYP2A7, TBX3, OTOG, PROS1, MT1H, GJA3, PRRT1, DUSP1, DNAI2, REEP1, SEMG2, SLC26A7, TOMM20L, CFAP99, PDE3A, PDGFB, PTX4, PTPRK, RTN4RL2, RORB, PNMA6A, STC2, CXCL5, GYPE, PCLO, REG4, ALPL, H2AC8, EFHD1, MKRN2OS, S100A2, CHRNA2, PGA5, CACNA1G, DDX3Y, PTPRB, DAO, ADAD2, ZNF239, GRIN2A, LIFR, CES1, NSG2, GXYLT2, IGFBP3, SLITRK4, DIO1, IRS1, KDM5D, PXDN, CRIP3, C22orf42, FOXD4L5, SMC1B, DMTN, CPA6, CD248, PCDH1, HPSE, FHOD3, BARX1, BHLHA15, HLA-DQA2, H3C10, CXCL13, HLA-DQB2, TMEM204, VN1R1, IRAG1, SLC22A31, DENND2B, KLHL13, KCTD14, CLU, TEKT3, KRT86, RFPL3, PSD3, GLIS1, CUX2, CALML6, ITGA2B, CLDN6, EZHIP, LGALS9B, GPR179, CEL, FRRS1, SCARA5, HPX, SHISA7, B3GALT2, LAMB2, ENKUR, NRCAM, PLD5, IFNG, CPA5, TMIE, CIMAP1A, IFIT1B, ZNF365, H1-0, HSPA6, CARD10, KLK14, DOK5, ZNF415, PCP4L1, GPR75, ABO, S100B, GRB14, STMN2, PLVAP, KSR2, PDE9A, FCRLB, OGN, OLR1, COL26A1, INHBA, TENM1, LY6G6F, ERICH3, GPC4, TUB, NOTCH3, TMEM61, CRISPLD1, SAXO2, LILRB4, SHISA3, ATP8A2, SCN1B, LRIT2, PGA3, LGALS2, SPON2, GP9, NIPAL4, LRFN2, CLIC6, ENAM, ERAP2, NRGN, GYPB, CYP2B6, DIPK1C, EFNA1, SH3RF2, C8orf89, OR1J4, MINAR1, PCDHGA12, SYBU, CCL3, GABRR2, NDNF, CYP2J2, H4C4, THSD7B, TUBB8, PITX1, GIPC2, ZNF683, RHO, SDC2, CA6, SYCP2, PRB3, STYXL2, HSPA12B, DBNDD1, ITGA8, PARD3B, MYO18B, FOXD4, REP15, ZNF334, NBPF6, MAPK15, RBP4, HSF5, CDH4, PLXNB3, ALAS2, AKR1C1, CATSPERB
Column: 12979_2024_426_MOESM2_ESM.xlsx-ST2A-Unnamed_8

Genes (386): TMEM59L, BTNL3, F7, PLXNB3, CLIC6, INHBA, SYN1, BGN, CABP5, TEAD3, HS6ST2, SLC2A12, CXCL14, ID2, ADAM21, NBPF6, HEYL, KLF15, PGA3, FIGNL2, H1-3, ASIC1, COL26A1, KCNQ2, RUNDC3B, SYBU, DCST2, P2RX3, RHBDF1, PPM1J, SEMA3E, SLC26A7, MYL9, CCL17, CREB3L1, SFTPA2, CRB2, DNAH11, FOXF2, ITGB3, PRKCG, ASIC4, TXNRD3, ZNF727, ADORA1, SEC14L5, DPYSL3, S1PR3, TRPA1, ACSM5, RFPL3, CXCL3, HOXA7, GPR42, TEX101, MTSS2, GPM6A, INA, SNAI1, PTGER3, MAP6, NPIPB7, TBC1D3E, MYO10, C20orf204, ITGA2B, AJAP1, KIR3DL1, CFAP95, ARHGEF28, ARL9, COL4A2, CCER2, ALPL, PDE9A, CENPA, ABO, MYO18B, KSR2, CLEC2L, HSD11B1, VCAM1, DEFA3, MFSD6L, GALNTL6, HPCA, OLFML1, DOK5, WNT8B, NEBL, MCF2L, CPXM2, DNAH6, CYP3A4, UTF1, FN1, SPIC, RASIP1, FNDC7, CLDN5, NKX6-3, ONECUT2, THSD7A, SOX11, ANKRD20A1, STC1, RAI14, TRIM64B, RPH3A, CAPN5, MGAM2, PIEZO2, LPO, GCK, DISP3, NECTIN4, ZNF214, NBPF4, LZTS1, CES1, FBN2, CDC42EP1, ELAVL2, SPRY3, RIBC2, FRRS1, SLC39A5, CA12, KHDRBS3, SLC10A5, IL12A, GPR31, REN, CXCL5, ESPNL, IL20, LRRC66, GYPA, GSTA1, CDR2L, TRPV4, BARX1, HOXB8, CYP1A1, SCAND3, NPAS2, KRTAP5-9, TUBB2B, KRT80, FTCD, CSF3, ZNF334, NTSR1, STC2, HTRA3, TRIM51, NCOR2, PAX9, LTBP2, CD248, TUBB1, CDH4, SLC44A5, SUGCT, SPX, C22orf42, VN1R1, IL1RN, ADRA2A, GARIN4, SLC2A4, ZC2HC1B, TNFSF18, NT5DC4, NUTM2E, PROK2, SPOCK1, FAM124A, TMIE, GLT8D2, CHI3L1, CCL20, CA3, PDZK1IP1, EFNA1, NOG, PRTFDC1, PRH2, MSLN, LCT, NIPAL4, TMEM151A, KCTD16, GPRC5D, DNAI7, SNTG2, PGA5, NGFR, TINAGL1, DNAI2, POF1B, EHD2, CACHD1, TMEM176A, HPX, NXF3, LGALS2, CCN5, LOX, MT3, CLEC3B, PPM1E, GPR52, GHSR, PLA1A, AKR1C1, SLC22A16, CCR3, SERPINE1, PTGS2, ZNF729, TMEM221, CC2D2B, PDLIM4, GLYATL2, CXCL10, PPARG, PCDH1, TSLP, FAM153A, PSMA8, STEAP3, JPH1, GRIK4, VWA1, KLKB1, MYOM2, APOD, GYS2, SOBP, BCAR1, CKMT2, LDHD, RIBC1, LRRC7, XAGE1B, CHIT1, OMP, MYH15, CCNO, TNR, WIPF3, LY6G6F, GRIK3, LRTM3, TFAP2A, ZFP57, CACNA1G, LRRN3, CMTM5, NUPR2, MAJIN, MDGA2, BMP2, SLC6A8, KCNJ10, VTN, CD207, TMSB15A, FFAR3, OR2W3, OLIG2, RAI2, IL36RN, KCNS1, CELF3, GPRC5A, IGLL5, F3, SMIM10L2B, SLC2A14, FGF7, PTGFR, VWA3A, NDNF, CYP2B6, USP44, TNNC2, UGT2B17, SMIM43, CAVIN2, NRCAM, CXCL13, CIMAP3, FOS, SNX7, NOTCH3, FOXL2NB, LPAR4, POU6F2, NES, MCM10, KRT7, PPP1R1C, SAXO2, CLGN, ADAD2, ABLIM3, IGSF9, ATRNL1, MMP10, CADM3, PNMA6A, LCN8, DEMA1, PXDNL, IQSEC3, REG4, TRIM49D1, H1-4, SYCE3, SLC22A31, FLT1, INSL3, NLGN4X, TSPAN11, PLAAT1, BIRC7, RHOXF1, NUP210L, CRYAB, SMOC2, GJA1, PGA4, ACCS, KHDRBS2, PRRT1, TBX3, KCNC1, SYCE1, FBLN2, SLC8A2, ANGPTL4, CYP2A7, TAS2R38, NEUROG3, CRB1, GRB7, TERT, SDC1, GRIK1, TMEM176B, MET, CTAG2, ASPDH, CTTN, CXCL6, RBP4, RBPMS2, SPP1, C1QTNF1, TACSTD2, SHISA7, RBM46, SLAMF9, MMP28, PPP1R3C, IRAG1, CHSY3, OPRM1, TMEM132E, FOXH1, RXFP4, NRG4, SIGLEC12, C9orf153, NLRP4, FAM149A, CATSPERB, SCN5A, SEMG2, DUOXA2, SPATA18, GP9, CXCL11, CXCL9
Column: 12979_2024_426_MOESM2_ESM.xlsx-ST2C-Unnamed_7

Genes (385): TNR, PNMA6A, FLT1, RIBC1, ANGPTL4, CXCL14, PLA1A, GYPA, CLGN, STEAP3, NOG, HOXA7, ASIC4, PNMA6F, PPP1R3C, BGN, DUOXA2, RASIP1, CCNO, GP9, MYOM2, PGA5, SEC14L5, LY6G6F, TRPA1, SHISA7, GRIK4, TUBB2B, APOD, INA, MTSS2, FOXF2, CFAP95, GPM6A, SLC2A14, NGFR, SCAND3, SEMG2, GRB7, KCNS1, ARL9, CACNA1G, ITGA2B, ZNF334, MDGA2, NKX6-3, POU6F2, IL20, CRYAB, IQSEC3, NUPR2, SERPINE1, MT3, WIPF3, SMIM43, CA12, PCDH1, FFAR3, HPX, INHBA, PGA4, ASIC1, SIGLEC12, HEYL, BCAR1, ZC2HC1B, ZNF727, CLU, SLC26A7, SPP1, MYO10, CDR2L, TMEM132E, OPRM1, ALPL, NRG4, TXNRD3, SNX7, STC2, DEFA3, FOXL2NB, NIPAL4, FBLN2, SLC22A16, ONECUT2, CADM3, GPR31, SYN1, GRIK1, LRTM3, TFAP2A, COL4A2, AKR1C1, LPO, VCAM1, MAP6, RHBDF1, ADRA2A, ZNF214, TNNC2, CELF3, SCN5A, DCST2, CCN5, NBPF6, FOXH1, VTN, LPAR4, FN1, CTAG2, ADAM21, MYH15, REN, CMTM5, MYO18B, VWA3A, LCT, TMEM151A, MYL9, NBPF4, GALNTL6, FNDC7, PROK2, CACHD1, ABLIM3, H1-4, ACCS, STC1, DNAI2, CAPN5, GRIK3, TMEM59L, PDZK1IP1, PSMA8, MMP28, TMSB15A, VN1R1, TRPV4, CLDN5, DNAH11, HPCA, PRRT1, NUP210L, C20orf204, IL1RN, TNFSF18, S1PR3, RXFP4, ZFP57, SLAMF9, ZNF729, RUNDC3B, BMP2, SYBU, PPM1J, LOX, CAVIN2, NOTCH3, SPIC, FAM124A, GCK, PPM1E, SLC22A31, EHD2, FGF7, IL12A, NECTIN4, THSD7A, MFSD6L, LRRC7, LDHD, TBX3, KHDRBS3, IGSF9, SYCE1, PTGS2, KRT7, PTGFR, SMOC2, CCL20, CXCL10, TRIM64B, FBN2, HTRA3, MET, CPXM2, C9orf153, RPH3A, FRRS1, COL26A1, AJAP1, LGALS2, OR2W3, KRT80, CRB1, NEBL, TUBB1, NDNF, BPI, ID2, OMP, RBM46, UTF1, IL36RN, INSL3, SPX, SPRY3, UGT2B17, SNAI1, GPR52, XAGE1B, TMEM221, RAI14, LRRC66, FTCD, TACSTD2, CDC42EP1, CCR3, P2RX3, CXCL6, SOBP, KRTAP5-9, DNAH6, MCF2L, TRIM49D1, SPOCK1, ADORA1, CXCL11, KCNJ10, SMIM10L2B, CCER2, PIEZO2, CLIC6, GSTA1, KCNQ2, C1QTNF1, IRAG1, ADAD2, CHI3L1, PDLIM4, DNAI7, FAM153A, SOX11, GARIN4, MGAM2, CYP1A1, SNTG2, GPRC5D, SPATA18, LZTS1, NRCAM, ESPNL, TINAGL1, RBP4, CENPA, TEAD3, C22orf42, BTNL3, BIRC7, HS6ST2, KLKB1, ANKRD20A1, CC2D2B, CHIT1, VWA1, F7, SDC1, GLT8D2, CREB3L1, DOK5, H2BC7, TBC1D3E, DEMA1, FAM149A, SLC10A5, CXCL3, SLC2A12, ATRNL1, TMIE, PTGER3, SLC44A5, KIR3DL1, CCL17, GPRC5A, PRH2, CLEC2L, RHOXF1, CHSY3, PPARG, TSPAN11, CTTN, NXF3, CD207, CXCL5, ARHGEF28, KHDRBS2, NES, KCNC1, GLYATL2, KCTD16, TRIM51, SLC2A4, USP44, TEX101, EFNA1, RAI2, ASPDH, OLFML1, CES1, WNT8B, CXCL13, MSLN, MCM10, JPH1, TERT, CYP2A7, OLIG2, KSR2, NPAS2, GYS2, RBPMS2, ABO, SYCE3, CATSPERB, PLXNB3, FOS, CDH4, CXCL9, SUGCT, PAX9, NLRP4, SLC8A2, PPP1R1C, KLF15, BARX1, NT5DC4, CABP5, RIBC2, RFPL3, LRRN3, NEUROG3, CSF3, CIMAP3, CYP2B6, MAJIN, TAS2R38, MMP10, PRKCG, PLAAT1, POF1B, REG4, HSD11B1, NLGN4X, PXDNL, ELAVL2, NTSR1, PRTFDC1, SLC39A5, IGLL5, CA3, SLC6A8, SFTPA2, CRB2, RUNX1, DISP3, ACSM5, CYP3A4, LTBP2, TMEM176A, CD248, TSLP, SAXO2, DPYSL3, CKMT2, H1-3, TMEM176B, PDE9A, HOXB8, CLEC3B, SEMA3E, PGA3, LCN8, GJA1, GHSR, F3
Column: 12979_2024_426_MOESM2_ESM.xlsx-ST2C-Unnamed_8

Genes (303): HTR1B, SELENOP, SHISA3, PRICKLE1, CENPK, SHROOM3, SHISA2, ID2, PSMB11, TNFRSF11B, CFAP95, AHSP, NT5DC4, PRSS3, CRISPLD1, GJA4, RORB, CDH6, GRIK4, SCG3, HBG2, MDGA1, SLC4A1, ETV4, WNT3, BTBD17, NCCRP1, IGLL5, TFAP2A, TCL1A, TMEM37, DPF1, EPB41L4B, GRIA4, FAM86B2, CCL4L2, SLIT2, CA4, FBXW10, TRIM50, RGS6, S100P, CXCL9, TMEM151A, ROR2, PCLO, GRIK3, TTLL2, CCDC152, ARPP21, MAP1B, CSDC2, APOE, CA1, ARSL, GPR63, CD1E, GLDC, TCL1B, TRPC3, FOXF2, TERT, CASKIN1, CXCL11, PAX9, WFDC3, UTS2, SH2D5, DPP10, CLDN22, GDF7, NUTM2E, KIF7, DEFA1B, GSTA1, MEIS2, MMP8, GPR142, DEFA3, CARD10, EXO1, ENAM, GGTLC3, NT5C1B-RDH14, HBA2, EPB42, CEACAM6, LRFN2, TMC1, F2RL2, CORIN, HOXB6, CD207, CCL3L3, TFPI2, CNTNAP2, CYP2F1, PRRG1, PODN, SLPI, BNC2, CDH20, A4GALT, LRIT3, NFXL1, SGCD, CD248, MPP3, KAZALD1, PENK, RAB3C, VSTM2B, TRIM49D1, SRRM3, ABCG4, TTC24, CSMD1, SLC2A10, SAXO5, PLD5, GJB2, TRIM10, RPH3A, NLGN4X, HBQ1, KCNG2, LIFR, AMPH, KRTAP5-11, GLUD2, PTPRR, RFPL4A, TGFBR3L, DSP, ZBTB9, HBZ, KLHL4, ARMH2, KRT72, TBC1D3E, RHAG, MLPH, ANKRD35, SYN3, CDH1, PARD3B, GJA9, MT1H, THSD7A, PROZ, GALNTL5, GPR75, POTEC, GLRA3, MYEOV, H4C4, CCL7, MUC6, TBC1D3C, EVPL, HKDC1, GJA3, CLEC4F, KCNE5, VCAM1, SLC1A7, IFIT1B, NEUROD2, NEFL, SIGLEC8, JPH1, HLA-DQA2, KLF15, THSD7B, SLC7A3, SLC16A2, TMEM72, ACKR1, IL33R, SLC10A4, C20orf204, SHISAL1, CACNA1E, KCNMA1, CA12, RNF182, BPI, ACOD1, MT1G, SP7, CC2D2B, YBX2, C9orf152, OR51B5, HLA-DQB2, ZFP57, GYPB, PRSS33, KCNH7, EFHD1, C4BPA, CLEC1B, DDO, VN1R1, NIPAL1, PTGDS, SPATA18, CP, AUNIP, KASH5, CELF3, LRIT2, MAFA, CERS3, LEFTY2, DEFB1, PXDN, ADAD2, SELENBP1, KIAA1549L, APOA2, ADAMTS3, SCRT1, CSPG5, OR1J2, MMRN1, PAGE2B, SMIM43, NRCAM, DDX3Y, TLE6, FAM111B, KRT7, ADARB2, ONECUT2, MAGI1, REG4, MYL4, PI16, TCN1, LGSN, PTX4, SLC25A2, DRC11, HBB, MSLN, HBA1, PTPRG, FAM194C, TLX2, CIMAP1A, VNN1, SDK2, GALNTL6, RCAN2, DMRT2, SCGB3A1, MYOCD, COL2A1, GJB6, DKKL1, INA, RSPO4, BHLHA15, CCDC187, CNTN1, RFPL4AL1, DEFA1, CST6, GPRC5D, TACR2, SRMS, IL5RA, GPR42, IQSEC3, NOTUM, CAMP, COL5A3, OR1J4, HBM, SPATA12, SEMA3D, SLC22A16, KRT73, DEFA4, ALAS2, FAT1, CORO2B, GLYATL1B, MAEL, FOXD4L5, C19orf33, DCLK2, LIX1, ACHE, SLC25A41, GLIS1, S100B, ALK, LPL, ASXL3, FOXH1, ST18
Column: 12979_2024_426_MOESM2_ESM.xlsx-ST2E-Unnamed_7

Genes (299): CASKIN1, CCL7, DDO, IFIT1B, DEFA1B, ACKR1, CD207, ETV4, KRTAP5-11, GALNTL6, PCLO, CCL3L3, SGCD, CELF3, SLC7A3, CDH6, LIX1, AHSP, CRISPLD1, TBC1D3C, ABCG4, HOXB6, PRSS3, COL2A1, F2RL2, TMC1, HLA-DQA2, PTPRR, CCDC187, BPI, KRT7, PRICKLE1, LPL, S100P, SAXO5, MEIS2, SLC16A2, ALK, REG4, HBG2, SRMS, FOXH1, ADAMTS3, RFPL4AL1, MDGA1, PAGE2B, POTEC, H4C4, SCRT1, ROR2, CORO2B, PI16, CLEC4F, CC2D2B, CD1E, SHISA3, PODN, MYOCD, MT1H, DEFA4, IQSEC3, SPATA12, CA12, S100B, MMRN1, SLIT2, ACHE, TRIM50, KCNMA1, ENAM, HBZ, MAGI1, FAM86B2, ASXL3, HBA2, ID2, IL5RA, SELENOP, SLC4A1, DMRT2, LRIT3, TCN1, TCL1A, THSD7B, GPR75, TFPI2, YBX2, GJA3, SLC25A41, SDK2, CAMP, MAFA, SLC1A7, GRIK3, NEUROD2, RSPO4, TMEM72, PTPRG, GJB2, BNC2, TTC24, CSMD1, KRT72, TERT, MYL4, CSDC2, GLIS1, NLGN4X, JPH1, WFDC3, FAM111B, CFAP95, SMIM43, ZFP57, SLC25A2, CARD10, ST18, CA4, APOE, COL5A3, OR1J4, AUNIP, GDF7, KCNH7, C19orf33, KASH5, MAP1B, TRIM49D1, VCAM1, FAM194C, ZBTB9, RHAG, KLF15, SHISA2, SRRM3, LIFR, DSP, GRIA4, SPATA18, GLDC, CDH1, GSTA1, WNT3, PROZ, SCG3, SEMA3D, CEACAM6, DRC11, GJB6, SHROOM3, C9orf152, TRPC3, CORIN, KAZALD1, NFXL1, ADAD2, HBA1, TACR2, SP7, NRCAM, SYN3, ACOD1, TCL1B, TMEM151A, FAT1, CCDC152, NIPAL1, CNTN1, ADARB2, GJA4, GPR142, MT1G, GPR63, VNN1, SLPI, CXCL11, MUC6, DEFA3, KCNG2, FOXF2, NCCRP1, ARMH2, TMEM37, GPRC5D, DPP10, TGFBR3L, DEFB1, LGSN, THSD7A, CDH20, TNFRSF11B, OR1J2, ARSL, CYP2F1, ARPP21, MLPH, SLC22A16, HBB, FBXW10, APOA2, NEFL, KRT73, LRIT2, NT5C1B-RDH14, FOXD4L5, DEFA1, KIAA1549L, PSMB11, CNTNAP2, SIGLEC8, CD248, CP, RUNX1, HLA-DQB2, TTLL2, GRIK4, EPB41L4B, SLC2A10, RFPL4A, PXDN, NT5DC4, MSLN, SH2D5, PENK, DKKL1, A4GALT, PLD5, RPH3A, CXCL9, ALAS2, MAEL, KIF7, MYEOV, GYPB, CLDN22, HBQ1, UTS2, EPB42, CENPK, BHLHA15, PTGDS, CSPG5, SHISAL1, PRSS33, DPF1, RCAN2, INA, VSTM2B, LEFTY2, HKDC1, TLE6, IL33R, MPP3, TFAP2A, PTX4, EVPL, BTBD17, ANKRD35, RAB3C, TBC1D3E, KCNE5, CA1, IGLL5, PARD3B, CCL4L2, RNF182, CIMAP1A, TRIM10, CST6, EXO1, ONECUT2, TLX2, MMP8, GLUD2, PRRG1, CERS3, EFHD1, RORB, LRFN2, SELENBP1, GLRA3, SCGB3A1, C20orf204, PAX9, DDX3Y, C4BPA, KLHL4, DCLK2, NOTUM, RGS6, HBM, AMPH, GJA9, CLEC1B, HTR1B, CACNA1E, VN1R1, SLC10A4, GALNTL5
Column: 12979_2024_426_MOESM2_ESM.xlsx-ST2E-Unnamed_8

Genes (811): IL15RA, NEXN, MYO10, TRPA1, KIF20A, SIGLEC12, DYSF, FOXD4L6, IFNA16, UBE2L6, NAPSA, IL1B, TENT5A, PRUNE2, CDR2L, ENHO, HESX1, KRT74, OR1L8, GJA4, ADAMTS5, CLMP, OLIG2, CH25H, ACOD1, DEPTOR, DRC1, CD5L, PGAP1, RFPL1, GIMAP8, SIGLEC1, M1AP, XCR1, UTF1, FPR3, MT2A, PI4K2B, JAK2, GCH1, RTL5, PALM2AKAP2, TMEM106A, PAGE5, KIF6, DUOXA2, CGAS, IDO2, SLC18B1, METTL27, IFIT5, IQGAP3, NOTCH3, KIF17, SLFN5, NT5C3A, CCR5, PKD2L1, NHSL1, ADAR, DBF4B, FSCN3, CCL24, CALHM1, SCIN, IL3, CD80, PADI6, PELI3, MNDA, C1QB, IL1RN, RTP4, CNP, RUFY4, IFNA13, PARP10, TNFSF13B, PCOLCE2, C2orf66, CXCL11, TOR1B, TFPI2, CCL25, IFI35, SYT8, PPM1J, POU4F3, P2RY14, MCOLN2, OAS1, MX1, THBS1, PPM1H, LGI2, ADA2, FOXD4, IFI44, IRF7, GBP4, HES4, ST3GAL5, GPR33, PTGER3, NCAM2, TRIM5, BST2, SSB, CCL2, EIF2AK2, PDGFRL, SLFN12, SULT2A1, CCL7, SLC10A1, DSCAML1, SYCP1, ACTN2, CMTM2, OSBPL1A, TRIM34, GPX3, ELL3, APOBEC3A, FAM222A, TGM1, GCNT1, ARHGAP23, RET, BHLHE22, USP2, KRT23, KHDRBS2, CD38, ATRIP, SHOX2, SNX10, SSTR2, TMEM150B, GBP5, TRIM21, CR1L, FAM86B2, SAC3D1, NES, SCG3, SCARB2, TRNP1, OCM, FAM149A, MASTL, KL, PROX1, THBD, ZC2HC1B, LIPM, GPR3, TNFSF10, MOV10, NADK, PNPT1, CLDN20, F2RL2, PRRG4, MCEMP1, FAM3D, ENPP2, VSIG10L, IFNA17, IRF9, C4orf50, SLC6A13, LGALS9, EPSTI1, NMI, COMP, ATP8B1, APOL4, BCL2L14, ENDOD1, RPGRIP1, MDK, F13A1, ZNF366, EPHB2, BATF3, PLSCR4, CNFN, KLHDC9, CXCL5, IFITM1, C2, ALPL, KCNS3, CSF3, NFE2L3, PADI2, ROBO1, FOXL2NB, IDO1, CMTR1, P2RX3, GPR180, CAMK2B, MAT1A, SPP2, KCTD19, CHST1, CALHM6, BATF2, STAP1, RNF39, NOS1AP, PPP1R17, BGN, RTCB, VTN, EXOC3L4, TMEM217, MCM10, ODF1, LILRA6, AGRN, HELZ2, HDX, TGM3, EPHX3, TRAFD1, NPM2, CYP2J2, ISG15, GLDN, APOL6, UNC5C, ZNF618, MMP10, SRGAP2C, CRABP2, PML, ITGA2, RAB3C, CCL13, GPR34, SIGLEC11, MS4A12, TTLL11, EGFL6, DDO, ZNF219, HSH2D, MYH7, CYP4F12, FAM181B, SCG5, PC, PARP14, PARP11, CFAP99, SOBP, STAT2, CLEC4F, CDK18, SEMA3A, FNDC10, PARP9, CABP7, PERM1, PLAAT2, KCNA2, PDCD1LG2, HTRA1, GOLM1, AMOTL2, RASGRP3, KLRF2, ASF1B, SLAMF7, WNT8B, CXCL3, GAS6, ID1, ART3, TJP1, UBE2S, SP110, ANTXR1, ACSL1, KIAA1217, SERPING1, KCTD15, ANXA4, IFNA8, H4C6, CXCL9, ANKRD22, CCR1, IL12A, MS4A4A, C1orf226, CACNA1A, WSCD2, CIBAR2, BMP6, FOLR3, PPM1K, IFNA14, TMEM139, ANKRD45, GASK1A, DLGAP1, HPSE, TRANK1, AGRP, MAFB, SAMD9, SASH1, JPH4, PLSCR1, RBM43, PTPRU, RGP1, LIFR, ANGPTL3, KIAA0040, GPR161, MUC16, SOCS1, IL4I1, DPEP2, HOXA4, IFNA21, IFNA6, IFNA1, UBL4B, NAALADL2, ENO4, CNDP2, OPRM1, TNFRSF8, ACE, C22orf42, TIGD3, ZDHHC1, HTN3, KCNMB1, GRIN3A, HTR4, NECAB2, POLQ, DCDC1, MS4A6E, DTX3L, UCN2, DNAH12, NT5DC2, SHISA7, CD101, TRIM6, ORM2, EYA4, OIP5, GBP1, FZD5, SDS, IFNA7, SLC25A47, SDC3, DPYS, ANKFY1, DDX60, SLC31A2, CREB3L1, UGT3A2, ASCL2, DYNLT5, IFIT3, SDC2, MAPK15, DGAT2, TRIM14, SKA3, NWD1, NEURL3, MAB21L3, CD2AP, SKOR1, FRRS1, WDR72, RASAL1, HPDL, SCN4A, MICAL2, CD209, PLEKHN1, PID1, TRIM6-TRIM34, TNC, SPAG6, IGF2BP3, DENND1B, ABTB2, RBP1, SHC3, GRM4, KCTD14, P2RY6, RGS9BP, GBP3, ANGPT1, FOXB1, SAMD9L, FOXC1, CCDC87, NKAIN1, PANX1, SFRP4, ZNF214, EHD4, FFAR3, KLK10, RIN2, FOXF2, PLCB4, LILRB5, UNC93B1, MSMP, IFNL1, MEFV, SGMS2, RAB39A, FOXD4L5, COL8A2, REEP2, CIROZ, MX2, SLC19A1, ZCCHC12, BRCA2, HSD3B1, EPB41L4B, CCL19, PRAME, LKAAEAR1, RAB7B, ZNG1B, SPSB4, KIRREL2, REN, LRRC14B, OR9A4, APOBEC3B, RGS20, PARP12, CCNJ, CDC42EP5, OTOF, TACR2, MUC1, WARS1, MYEOV, ERICH3, CXCL10, FRMD3, CALD1, TGM5, HELB, COL4A2, PBK, SYN3, OR52K1, RXFP1, CYP19A1, SCT, SPATA18, TAL2, FAM163A, IFNA5, KLHL33, C1orf116, ATP8A2, SCLT1, ADAMDEC1, CLDN23, DISC1, TCN2, LNP1, SAMD4A, APOL1, IFI16, ISG20, IFNA4, TTC39A, CLTRN, ANOS1, LRTM3, FGD2, SLC9C1, A4GNT, ATP10A, OAS2, ELOVL3, CMPK2, IFITM3, GPR176, CYP27A1, TMTC1, SPTA1, GAREM1, PIWIL4, CSAG1, TRPV4, C4B, C9orf153, FMNL2, CMKLR1, JPH2, RSAD2, ARNT2, TDRD7, NUPR1, CNGA4, TEX15, CTAGE1, COL23A1, TAP2, SLC2A12, FOXD4L4, ZNF454, ARSJ, CUX2, CKB, HAPLN3, NPBWR2, PRAM1, PRLR, SLC44A3, BARX2, TSHR, LPCAT2, SCN1B, TRIL, JUP, COBL, STIMATE-MUSTN1, SRGAP2, SECTM1, LYPD8, COL13A1, GRAMD1B, CCDC42, ACVRL1, STAT1, PRRT2, ASAP3, RFLNA, ANKRD35, CXCL6, CGREF1, HEY1, FBXO40, APOL2, DNAH8, NRG2, NRARP, XIRP1, SRGAP2B, TLR3, HPD, NECTIN4, CHRNB2, DEFB1, MS4A6A, TMEM252, EXOC3L1, GPR83, PLEKHG7, CSRP2, COL2A1, MAK, KCNJ2, MELK, RHOV, CHRNA6, LRRN2, LAMA3, CPA6, ACSM5, CCL8, CLEC4C, CLEC5A, CD274, SMCO2, CERS3, TMEM255A, NHLRC3, ID2, DRC7, IL31RA, ATOH8, EDN1, MYOF, USP18, TNFSF18, PLIN1, CD93, PRTFDC1, CXCL13, VN1R1, GBP7, TFAP2C, APOL3, TRIM31, XRN1, NCOA7, DUX4, CRYBB1, DSP, NAPA, ELOVL7, HERC6, PHF11, LGALS3BP, IFIT2, DHX58, C3AR1, LOC107984449, ADAM21, DRC10, IGF1, BMAL2, ASCL5, CXCL1, SMTNL1, ZNF311, DDX60L, IFNW1, ABCC6, OLFM1, RPRML, CXCR2, RUMY4, DRAM1, ZNFX1, THNSL2, ITSN1, CCL1, TEKT3, RUMY1, TMEM132E, IFNA2, XAF1, CASP5, CSDC2, ZBP1, PLA2G1B, CFB, NAT8, PLAAT1, CTSL, MYH15, TRIM22, HERC5, MT1M, FOXD4L3, TDO2, FBXO6, NHSL3, SLC38A5, LYPD6B, FCGR1A, DUSP15, KCNMA1, RGL1, NID2, IFIH1, MMP13, OR52K2, AIM2, TMCO5A, NMNAT2, S100Z, CCDC181, HOXA1, GNB4, NEUROG3, SLC46A2, PLPP7, RIGI, C19orf81, APOC2, WDR64, TBXAS1, ANKRD30BL, SIGLEC15, IFI27, SLC8A2, TENT5B, KCNA5, IFNB1, VEGFC, MAGI1, DPEP3, SHFL, MTTP, FFAR2, LAMP5, CALHM5, LILRB4, VSTM2L, PTGFRN, TMEM229B, SCIMP, OAS3, UBQLNL, CYP3A4, GMPR, PAX3, NAV3, CPNE6, EMP1, ASXL3, ADGRE3, H2AC12, IFI44L, TLR7, VWA3B, EPPIN, INSL6, SPATS2L, ABCB11, TAT, PLA2G4F, PTPN3, PRSS36, RUMY2, MSR1, CLDN14, LHFPL2, PRDM12, RNF213, KASH5, ASIC2, ZMAT4, ELAVL4, KLHDC7B, CEACAM1, SLC22A16, IFNE, LY6E, FAM171A2, FGL2, IFI6, TFEC, FUT4, OASL, EPHB3, SP100, FXYD6-FXYD2, FXYD6, IL15, CAPN14, THRB, IFIT1, LILRA5, MCOLN3, FAM221B, TRIM25, FLRT2, RASD1, PXDNL, ENDOU, FPR2, ARHGEF11, FAP, AP5B1, RGL3, ADPRH, CXCL12, IFNA10, AXL, GDF10, FBXO39, RUMY3, BRIP1, A4GALT, KRT2, SCUBE2, TTC21A, PCDHGC3, CBR1, SRRM5, IL27, ANO5, FABP4, CD300LB, TNFAIP6, LAP3, GPBAR1, MARCKS, ACCSL, KCNJ10, LAG3, CCNA1, IFIT1B, SPINT1, RIMBP3B, ETV7, SLC1A3, C1S, PDPN, DOK7
Column: 12979_2024_426_MOESM3_ESM.xlsx-ST3A-Unnamed_7

Paper: PMC10956333 (part 1 of 2)
